Paper: PMC12124018
Gene lists read by software from the paper's tables and supplementary files (Rummagene). Names were converted to human gene symbols, whatever the organism studied; row order is not kept.

Column: 12964_2025_2263_MOESM2_ESM.xlsx-Supplementary_Table1-Unnamed_1
Genes (1091): A1BG A2M A2ML1 ABCA1 ABCB9 ABI3BP ACAN ACP3 ACTB ACTN1 ACTN4 ACTR2 ACTR3 ACTR3B ADAM10 ADAMTS13 ADAMTSL4 ADGRE5 ADGRF5 ADGRG6 ADGRL4 ADIPOQ ADSS2 AFM AGR3 AGT AHCY AHNAK AHNAK2 AHSG AK1 AKR1A1 AKR1B1 ALAD ALB ALCAM ALDH2 ALDH7A1 ALDH9A1 ALDOA ALDOC ALOX12B ALPL AMBP ANG ANGPTL3 ANPEP ANTXR1 ANTXR2 ANXA1 ANXA2 ANXA3 ANXA4 ANXA5 ANXA6 ANXA7 AOC3 APCS APLP1 APMAP APOA1 APOA2 APOA4 APOA5 APOB APOC1 APOC2 APOC3 APOC4 APOD APOE APOF APOH APOL1 APOM APP APRT AQR ARF6 ARG1 ARHGDIA ARHGDIB ARMH4 ARPC2 ARPC3 ARPC4 ARPC5 ARPC5L ARRDC1 ASAH1 ASPHD1 ASPN ASPRV1 ATAD1 ATF6 ATIC ATP1A1 ATP1A2 ATP1B3 ATP2B1 ATP2B4 ATP5F1A ATP5F1B ATP6AP1 ATP6V0A1 ATP6V0C ATP6V0D1 ATP6V1A ATP6V1B2 ATR ATRN AXL AZGP1 B2M B3GNT8 B4GAT1 BASP1 BAX BBOX1 BCAM BCAP31 BCHE BLMH BLVRB BPIFA1 BPIFB1 BRK1 BSG BST1 BST2 BTD C16orf54 C18orf63 C1QA C1QB C1QC C1QTNF3 C1R C1RL C1S C1orf56 C2 C3 C3orf85 C4A C4BPA C4BPB C4B_2 C5 C5AR1 C6 C7 C8A C8B C8G C9 CA1 CA4 CA6 CACNA2D1 CADM1 CALML3 CALML5 CALR CAMP CANX CAP1 CAPG CAPN1 CAPNS1 CAPZA1 CAPZA2 CAPZB CARD9 CASP14 CAT CBR1 CCT3 CCT6B CCT7 CCT8 CD109 CD14 CD163 CD2 CD248 CD34 CD36 CD37 CD40LG CD44 CD47 CD48 CD53 CD55 CD59 CD5L CD63 CD81 CD82 CD8A CD9 CD93 CD99 CDC42 CDH1 CDH13 CDH5 CDH6 CDSN CEMIP CEP20 CES1 CETP CFB CFD CFH CFHR1 CFHR2 CFHR3 CFHR4 CFHR5 CFI CFL1 CFP CHL1 CKAP4 CKB CLC CLCN6 CLDN5 CLEC3B CLEC4E CLIC1 CLSTN1 CLTC CLU CMPK1 CNDP1 CNDP2 CNTN1 COL12A1 COL18A1 COL1A1 COL1A2 COL28A1 COL2A1 COL3A1 COL4A1 COL4A2 COL6A1 COL6A2 COL6A3 COLEC10 COLEC11 COMP CORO1A CP CPA4 CPB2 CPN1 CPN2 CPNE3 CPQ CR1 CR2 CRABP2 CRISP3 CRMP1 CRP CRTAC1 CRYAB CRYBB2 CSF1R CSNK1A1 CST3 CST4 CST6 CSTA CSTB CTBS CTNNB1 CTNND1 CTSA CTSB CTSC CTSD CTSH CTSS CTTN CUTA CYFIP1 CYRIB DACH2 DAG1 DBH DCD DCTN2 DCXR DDAH2 DDOST DDX17 DECR1 DEFB104B DHCR7 DMBT1 DMKN DNAAF1 DNAJB5 DPEP2 DPM1 DPP4 DPYSL2 DSC1 DSC2 DSC3 DSG1 DSG2 DSG3 DSG4 DSP DSTN DUSP14 DYNC1H1 DYNLL1 DYNLT5 DZIP3 ECM1 EEF1B2 EEF1D EEF1G EEF2 EFEMP1 EHD1 EIF3B EIF3D EIF3F EIF4A1 EIF4G1 EIF4H EIF6 ENG ENO1 EPB42 EPPK1 EPRS1 EPS8L1 EPS8L2 ERBB2 ERMAP ERP44 ETF1 EVPL EZR F10 F11 F11R F12 F13A1 F13B F2 F5 F7 F8 F9 FABP4 FABP5 FAM151A FAP FAS FASN FAU FBLN1 FBN1 FBXL16 FCER1G FCGBP FCGR3A FCN1 FCN2 FCN3 FERMT3 FETUB FGA FGB FGFBP2 FGFR1 FGG FGL1 FKBP1A FLG FLG2 FLNA FLNB FLOT1 FLOT2 FN1 FOLH1 FSCN1 FSTL1 FUCA1 GAA GAL GANAB GAPDH GBA1 GC GCA GDI2 GGCT GGH GGT1 GLIPR2 GLO1 GLOD4 GLRX GLUL GM2A GNA13 GNAI2 GNAI3 GNAQ GNAS GNB1 GNB2 GNB4 GNG2 GOLGA3 GOT1 GP1BA GP1BB GP9 GPI GPLD1 GPR153 GPRC5B GPX2 GPX3 GRIP1 GRN GSDMA GSN GSTP1 H1-0 H1-4 H1-5 H4C16 HABP2 HAL HAPLN1 HARS1 HBA2 HBB HBD HBG1 HEBP2 HEG1 HGFAC HK1 HLA-A HLA-B HLA-C HLA-DPA1 HLA-DRA HLA-DRB1 HLA-DRB3 HMCN1 HMCN2 HMOX1 HNRNPA1 HNRNPA2B1 HNRNPA3 HNRNPK HNRNPM HP HPR HPX HRG HRNR HSD17B4 HSP90AA1 HSP90AB1 HSP90B1 HSPA2 HSPA5 HSPA8 HSPA9 HSPB1 HSPB8 HSPD1 HSPG2 HTRA1 HYOU1 IARS1 ICAM1 ICAM2 ICAM3 ICOSLG IDE IDH1 IFITM1 IGF1 IGF2 IGF2R IGFALS IGFBP2 IGFBP3 IGFBP4 IGFBP5 IGFBP6 IGFBP7 IGK IGLL1 IHH IL1RAP IL36G IL37 ILF2 ILK IMPA2 INHBC IQGAP1 ISLR ITGA1 ITGA2 ITGA2B ITGA4 ITGA5 ITGA6 ITGAL ITGAM ITGAV ITGB1 ITGB2 ITGB3 ITIH1 ITIH2 ITIH3 ITIH4 ITLN1 ITPR3 IVL JCHAIN JUP KIF5B KIT KL KLK11 KLK14 KLKB1 KNG1 KPRP KRT1 KRT10 KRT13 KRT14 KRT15 KRT16 KRT17 KRT19 KRT2 KRT23 KRT27 KRT3 KRT31 KRT34 KRT36 KRT4 KRT5 KRT6A KRT6B KRT6C KRT7 KRT71 KRT75 KRT77 KRT78 KRT79 KRT80 KRT83 KRT84 KRT85 KRT9 KRTDAP L1CAM L2HGDH LACRT LAMA2 LAMB1 LAMB2 LAMC1 LAMP1 LAMP2 LANCL1 LBP LCAT LCK LCN1 LCP1 LDHA LDHB LDLR LECT2 LGALS1 LGALS3 LGALS3BP LGALS7B LGALSL LIMS1 LIPC LMAN2 LMNA LOC102723407 LOC102724971 LORICRIN LPA LRG1 LRP1 LTB4R LTBP1 LTF LUM LY6D LY6G6C LYN LYPD5 LYPLA1 LYVE1 LYZ MACROH2A1 MAL2 MAMDC2 MAN1A1 MAN2A1 MANSC1 MAP3K21 MAP4 MARCO MASP1 MASP2 MBL2 MCAM MCRIP2 MDH1 MDH2 MEAF6 MEGF8 MEGF9 MFGE8 MIF MMAA MME MMP9 MMRN2 MPO MRC1 MSN MST1 MT-CO2 MUC1 MUC17 MUC2 MUC5B MUC6 MUCL1 MVP MYADM MYCT1 MYH14 MYH2 MYH8 MYH9 MYL1 MYL6 MYO1G NAGK NANOS3 NAPA NCAM1 NCCRP1 NDRG1 NDST1 NEU2 NHERF1 NHERF2 NIBAN2 NID1 NME3 NOTCH2 NOTCH3 NPEPPS NRP1 NSFL1C NT5E NUCB1 NUDT5 OAF OIT3 OLA1 OLFM1 OLFM4 ORM1 ORM2 OTOG OXSR1 P4HB PABPC1 PARK7 PCBP1 PCDH12 PCOLCE PCSK9 PCYOX1 PDCD6 PDCD6IP PDGFRB PDIA3 PDIA6 PEAR1 PEBP1 PECAM1 PEPD PERP PF4 PF4V1 PFKL PFN1 PFN2 PGAM1 PGK1 PGLS PGLYRP2 PHGDH PI16 PIGR PIK3IP1 PIP PITHD1 PKM PKP1 PKP3 PLA2G4B PLA2G7 PLBD1 PLBD2 PLCD1 PLCXD2 PLEC PLG PLP2 PLS3 PLSCR3 PLTP PLXDC2 PLXNB1 PMVK PNP PODXL POF1B POLR1B POLR3B PON1 PON3 POSTN PPA1 PPBP PPIA PPIB PPL PPP2R1A PRAP1 PRDX1 PRDX2 PRDX5 PRDX6 PRG2 PRG4 PROC PROCR PROS1 PROZ PRPF8 PRR4 PRSS1 PRSS3 PSAP PSMA1 PSMA2 PSMA3 PSMA4 PSMA5 PSMA6 PSMA7 PSMB1 PSMB3 PSMB4 PSMB5 PSMB6 PSMB8 PSMC1 PSMD14 PSMD2 PSMD7 PTCHD3 PTGDS PTPN5 PTPRB PTPRC PTPRCAP PTPRG PTPRJ PTPRZ1 PTTG1IP PTX3 PYGB PZP QSOX1 RAB10 RAB11B RAB14 RAB1A RAB21 RAB25 RAB3D RAB5A RAB5B RAB5C RAB6A RAB7A RAC1 RAC2 RACK1 RALA RAN RAP1A RAP1B RAP2B RAP2C RBP4 RDX REEP5 RELN RHAG RHOA RHOG RNASE7 RNH1 ROBO4 RPL10A RPL11 RPL12 RPL13 RPL15 RPL18 RPL18A RPL22 RPL23 RPL24 RPL27 RPL27A RPL28 RPL29 RPL3 RPL31 RPL34 RPL35 RPL4 RPL5 RPL6 RPL7 RPL7A RPL8 RPLP0 RPLP2 RPS11 RPS13 RPS14 RPS15 RPS15A RPS16 RPS18 RPS19 RPS20 RPS21 RPS23 RPS25 RPS27A RPS28 RPS29 RPS3 RPS3A RPS5 RPS7 RPS8 RPS9 RPSA RSU1 RTCB RTN4 RTN4RL2 S100A11 S100A12 S100A14 S100A16 S100A2 S100A4 S100A6 S100A7 S100A8 S100A9 S100P SAA1 SAA2 SAA4 SARS1 SBSN SCGB1D1 SCGB2A1 SCGB2A2 SCGB3A1 SCPEP1 SDC1 SDCBP SELENBP1 SELENOP SELL SELPLG SEPTIN2 SEPTIN7 SEPTIN8 SERPINA1 SERPINA10 SERPINA11 SERPINA12 SERPINA3 SERPINA4 SERPINA5 SERPINA6 SERPINA7 SERPINB12 SERPINB13 SERPINB2 SERPINB3 SERPINB4 SERPINB5 SERPINB6 SERPINB7 SERPINB8 SERPINC1 SERPIND1 SERPINF1 SERPINF2 SERPING1 SFN SFPQ SFTPB SFTPD SFXN4 SH3BGRL SH3BGRL3 SHBG SHH SLC11A2 SLC14A1 SLC1A5 SLC1A7 SLC25A5 SLC29A1 SLC2A1 SLC43A1 SLC43A3 SLC44A1 SLC44A2 SLC4A1 SLC7A1 SLC7A8 SLURP2 SMIM1 SMIM5 SNAP23 SNRPD2 SNRPD3 SOD1 SOD3 SPARC SPARCL1 SPINK5 SPN SPP2 SPTAN1 SRGN SRI SSC5D SSR4 STAT6 STEAP3 STOM STX7 STXBP3 SVEP1 SYNCRIP SYPL1 TACSTD2 TAGLN2 TALDO1 TBC1D30 TCF20 TCP1 TERF1 TF TFPI TFRC TGFB1 TGFBI TGM1 TGM3 TGM5 THBS1 THBS4 TKT TLN1 TMBIM1 TMEM109 TMEM115 TMPRSS13 TMSB4X TNC TNN TNXB TOLLIP TPI1 TPM3 TPM4 TPPP3 TPT1 TRIM29 TRMT2B TRPA1 TSG101 TSPAN14 TSPAN2 TSPAN4 TSPAN9 TTR TTYH3 TUBA1B TUBA4A TUBB TUBB2A TUBB4B TUBB6 TULP1 TXN TXNDC17 TYMP UBA1 UBQLN4 UGP2 UMOD UNC13C USP5 VAMP7 VAPA VASN VAT1 VCAM1 VCAN VCL VCP VDAC2 VIM VNN2 VPS26A VPS35 VTA1 VTN VWF WASF2 WDR1 YOD1 YWHAB YWHAE YWHAG YWHAQ YWHAZ ZBTB37 ZG16B ZMYM3 ZNF185 ZNF227 ZNF317

Column: 12964_2025_2263_MOESM2_ESM.xlsx-Supplementary_Table_2-Supplementary_Table_2_List_of_neurodegenerative_diseases-related_risk_genes_from_online_GWAS_datasets
Genes (31): ABCA1 ANTXR1 ANXA3 APOC4 APOE APP BCAM BCHE C1S CLU CR1 CTSB CTSH CTSV DSG3 HLA-DRB1 ITGA4 LAMA2 MASP1 MME MYCT1 OLFM4 PLEC PROCR RELN SAA1 SAA2 TFRC TNXB TSPAN14 TSPAN9

Column: 12964_2025_2263_MOESM2_ESM.xlsx-Supplementary_Table_4-Unnamed_5
Genes (557): ACTN1 ACTR2 ACTR3 ADAM10 ADAMTS13 ADGRF5 ADGRL4 AGR3 AHNAK2 AK1 AKR1A1 AKR1B1 ALAD ALDH2 ALDH7A1 ALDH9A1 ALDOC ALPL ANGPTL3 ANTXR1 ANXA4 ANXA5 ANXA6 ANXA7 AOC3 APLP1 APP APRT ARF3 ARF6 ARHGDIA ARHGDIB ARPC2 ARPC3 ARPC4 ARPC5 ARPC5L ARRDC1 ASPN ATAD1 ATIC ATP1A1 ATP1B3 ATP2B1 ATP2B4 ATP5F1A ATP5F1B ATP6AP1 ATP6V0A1 ATP6V0C ATP6V0D1 ATP6V1A ATP6V1B2 B3GNT8 BAX BBOX1 BCAM BCAP31 BRK1 BSG BST2 C16orf54 C1QTNF3 C5AR1 CA4 CALML3 CALR CANX CAPG CAPZA2 CAPZB CBR1 CCT6B CCT7 CCT8 CD2 CD36 CD37 CD47 CD48 CD53 CD63 CD81 CD82 CD8A CD9 CDC42 CDH1 CDH13 CDH5 CEACAM5 CES1 CFHR5 CKAP4 CKB CLDN5 CLEC3B CLIC1 CLTC CMPK1 CNDP2 COL12A1 COL18A1 COL28A1 COL2A1 COL4A1 COL4A2 COL6A2 CORO1A CPNE3 CPQ CR1 CRMP1 CRP CRYAB CSNK1A1 CST4 CSTB CTNNB1 CTSA CTSC CTSV CTTN CUTA CYFIP1 CYRIB DBH DCTN2 DCXR DDAH2 DDOST DDX17 DDX39A DDX3X DECR1 DHCR7 DMBT1 DNAJB5 DPYSL2 DSC2 DSG2 DSG3 DSG4 DSTN DUSP14 DYNC1H1 DYNLL1 DZIP3 EEF1B2 EEF1D EEF1G EFEMP1 EIF3B EIF3CL EIF3D EIF3F EIF4G1 EIF4H ENG EPRS1 EPS8L1 EPS8L2 ERMAP ERP44 ETF1 EZR F11R FABP4 FAM151A FAP FAS FASN FAU FBXL16 FCER1G FCN1 FERMT3 FGFR1 FGL1 FKBP1A FLOT1 FLOT2 FOLH1 FSCN1 GAA GCA GDI2 GGT1 GLO1 GLOD4 GLUL GNA13 GNAI2 GNAI3 GNAQ GNAS GNB1 GNB4 GNG2 GOT1 GP1BB GP9 GPRC5B GPX2 H1-0 H1-5 HAPLN1 HARS1 HEBP2 HK1 HLA-A HLA-C HLA-DPA1 HLA-DRA HLA-DRB1 HMCN2 HNRNPA2B1 HNRNPA3 HNRNPK HNRNPM HSP90AA1 HSP90AB1 HSP90B1 HSPA9 HSPB8 HTRA1 IARS1 IFITM1 IGF2 IGFBP2 IL1RAP IL36G IL37 ILK IQGAP1 ISLR ITGA1 ITGA4 ITGA5 ITGA6 ITGAL ITGAM ITGAV ITGB2 ITPR3 IVL KIF5B KLK14 KRT27 KRT3 KRT34 KRT36 KRT6C KRT85 KRT86 KRTDAP LAMB2 LANCL1 LCK LDLR LGALSL LILRB3 LIMS1 LIPC LMAN2 LTB4R LY6D LY6G6C LYN LYPLA1 MACROH2A1 MAL2 MAMDC2 MAN1A1 MAN2A1 MANSC1 MAP3K21 MAP4 MDH2 MEGF8 MFGE8 MIF MMAA MME MT-CO2 MUC1 MUC17 MUC2 MUC6 MUCL1 MVP MYADM MYCT1 MYL12B MYL6 MYO1G NANOS3 NAPA NDRG1 NHERF1 NHERF2 NIBAN2 NME1 NME3 NOTCH2 NPEPPS NRAS NRP1 NSFL1C NT5E NUDT5 OAF OLA1 OLFM4 OTOG OXSR1 PABPC1 PCBP1 PCDH12 PDCD6 PDIA6 PEAR1 PEBP1 PECAM1 PERP PFKL PFN2 PGAM1 PGLS PHGDH PITHD1 PKP3 PLA2G4B PLBD2 PLCD1 PLP2 PLSCR3 PLXDC2 PLXNB1 PMVK POLR3B PPA1 PPIB PPL PPP2R1A PRAP1 PRDX5 PRG2 PROZ PRR4 PSAP PSMC1 PSMD14 PSMD2 PSMD7 PTGDS PTPN5 PTPRB PTPRCAP PTPRG PTPRZ1 PTTG1IP PTX3 PYGB RAB10 RAB11B RAB14 RAB1A RAB21 RAB25 RAB3D RAB5A RAB5B RAB5C RAB6A RAB7A RAC1 RAC2 RACK1 RALA RAN RAP1A RAP1B RAP2B RAP2C REEP5 REG1A RHAG RHCE RHOA RHOG RNASE7 RNH1 RPL10A RPL11 RPL12 RPL13 RPL13A RPL15 RPL18 RPL18A RPL22 RPL23 RPL24 RPL27 RPL27A RPL28 RPL29 RPL3 RPL31 RPL34 RPL35 RPL4 RPL5 RPL6 RPL7 RPL7A RPL8 RPL9 RPLP0 RPLP2 RPS11 RPS13 RPS14 RPS15 RPS16 RPS18 RPS20 RPS21 RPS23 RPS25 RPS28 RPS29 RPS3 RPS3A RPS5 RPS7 RPS8 RPS9 RPSA RRAS RSU1 RTCB RTN4 S100A11 S100A16 S100A2 S100A6 SARS1 SCGB1D1 SCGB2A1 SCGB2A2 SCPEP1 SDC1 SDCBP SELPLG SEPTIN2 SEPTIN7 SEPTIN8 SERPINA11 SERPINA7 SERPINB13 SERPINB5 SERPINB6 SETSIP SFPQ SFTPA2 SFTPB SFTPD SH3BGRL SLC11A2 SLC14A1 SLC1A5 SLC1A7 SLC25A5 SLC29A1 SLC2A1 SLC43A1 SLC43A3 SLC44A1 SLC44A2 SLC4A1 SLC7A1 SLC7A8 SLURP2 SMIM1 SMIM5 SNRPB SNRPD2 SOD1 SPARC SPINK5 SPN SPRR1B SPTAN1 SRGN SRSF2 SSR4 ST13 STAT6 STEAP3 STOM STX7 STXBP3 SUMO3 SYNCRIP SYPL1 TACSTD2 TAGLN2 TALDO1 TCF20 TCP1 TERF1 TFPI TGFB1 TGM5 TMBIM1 TMEM109 TNN TPPP3 TPT1 TRPA1 TSG101 TSPAN14 TSPAN2 TSPAN4 TSPAN9 TTYH3 TUBA4A TUBB TUBB6 TXNDC17 TYMP UBA1 UBE2D3 UBE2N UGP2 USP5 VAMP7 VAPA VASN VDAC2 VIM VNN2 VPS26A VPS35 VPS4B VTA1 WASF2 WDR1 YOD1 YWHAE YWHAG YWHAQ ZBTB37 ZMYM3 ZNF185
